Paper: PMC11534998
Source: Rummagene, which extracts columns of genes from supplementary tables. Genes are given as human symbols even where the study used another organism, and not in the table's order.

Column: 41598_2024_Article_77671.nxml-Table_4-Genes
Genes (24): ANTXR1 CD163 CSTA CXCR4 EFHD1 FERMT3 FGR FPR1 ID4 KCNS3 MAFB MCUB MS4A7 NCF2 PNMA8A PPP1R12B PRKG1 RGS7BP RRAD SLA TLR2 TNFAIP3 TTLL7 UPP1
